Source: Rummagene, which extracts columns of genes from supplementary tables. Genes are given as human symbols even where the study used another organism, and not in the table's order.

Genes (2180): AADAC, AATF, ABCA1, ABCA13, ABCA2, ABCA6, ABCC6, ABCC8, ABCC9, ABHD8, ABLIM2, ABLIM3, ABRA, ABRACL, ACADL, ACADSB, ACAT2, ACHE, ACKR2, ACKR3, ACSL4, ACTA1, ACTA2, ACTC1, ACTN2, ACTN3, ACYP2, ADAM12, ADAM19, ADAMTS1, ADAMTS16, ADAMTS17, ADAMTS18, ADAMTS20, ADAMTS3, ADAMTS4, ADAMTS8, ADAMTSL2, ADAMTSL4, ADAMTSL5, ADARB1, ADCY1, ADCY5, ADD2, ADGRA2, ADGRB1, ADGRB2, ADGRD2, ADGRG5, ADGRL1, ADGRV1, ADHFE1, ADM2, ADORA1, ADRA1A, ADRA1D, ADRA2A, ADRA2B, ADSL, ADSS1, AEBP1, AFAP1L1, AGBL1, AGL, AGRN, AGTR2, AHR, AHRR, AIMP1, AJM1, AK1, AKAP1, AKAP11, AKAP19, AKAP6, AKNA, AKR1B1, ALB, ALCAM, ALDH1A1, ALDH1A2, ALDH1A3, ALDOA, ALKAL2, ALOX5, ALPK2, ALPK3, ALX3, ALX4, AMPD1, AMZ2, ANAPC10, ANG, ANGPT1, ANGPTL4, ANKRD1, ANKRD11, ANKRD13D, ANKRD2, ANO3, ANO5, ANO8, ANPEP, ANXA6, ANXA7, AP1S2, AP3B2, AP5B1, AP5S1, APBA1, APBA2, APBB2, APC2, APCDD1, APCDD1L, APIP, APOBEC2, APOD, APOE, APOOL, AQP3, AQR, ARFGEF3, ARHGAP10, ARHGAP20, ARHGAP27, ARHGAP33, ARHGAP45, ARHGDIG, ARHGEF16, ARHGEF19, ARHGEF3, ARHGEF6, ARK2C, ARL16, ARL3, ARL4D, ARL6IP5, ARMCX2, ARMH3, ARMH4, ARPP21, ARRDC2, ARSG, ARSI, ARSL, ART1, ART5, ARX, ASB11, ASB16, ASB2, ASB4, ASB5, ASCL2, ASMT, ASNS, ASPA, ASTN2, ATG16L2, ATOH1, ATP1B2, ATP1B4, ATP2A1, ATP2A2, ATP5F1A, ATP5F1C, ATP5MC2, ATP5ME, ATP5MK, ATP5PF, ATP5PO, ATP8A1, ATP8A2, ATP8B4, ATRNL1, AUTS2, AVEN, AVPI1, AXIN1, AXIN2, AZIN2, B3GALT6, B3GNT7, B3GNT8, B3GNT9, BAG2, BAHCC1, BAIAP2, BAIAP3, BARX2, BCAT1, BCL11B, BCL2L11, BCL2L14, BCL7A, BCO2, BDKRB2, BEAN1, BEND5, BEST3, BEX1, BICD1, BICRA, BIN1, BMAL2, BMF, BMP10, BMP3, BNC2, BOC, BOK, BRD1, BRINP3, BRSK1, BSN, BTBD1, BTBD19, BTG2, BUD31, BZW2, C10orf105, C10orf71, C12orf56, C12orf75, C16orf90, C19orf38, C19orf47, C1QBP, C1QL3, C1QL4, C1QTNF1, C1QTNF4, C1orf74, C3, C3orf18, C4orf33, C4orf54, C5orf22, C5orf63, C8orf82, CA10, CA3, CABP1, CACNA1A, CACNA1C, CACNA1D, CACNA1G, CACNA1S, CACNA2D1, CACNA2D2, CACNB1, CACNG1, CACNG6, CACYBP, CADM1, CALCR, CALHM4, CALML4, CAMK2A, CAMSAP3, CAMTA1, CAP2, CAPN3, CAPN6, CARD10, CARD11, CARD9, CARNS1, CASKIN1, CASQ1, CASQ2, CAV3, CAVIN4, CBARP, CBS, CBX4, CBX6, CCBE1, CCDC141, CCDC152, CCDC154, CCDC3, CCDC50, CCDC69, CCDC71L, CCDC85B, CCDC85C, CCL19, CCL21, CCN3, CCNB2, CCNG1, CCNJL, CCR2, CCR9, CCT2, CCT7, CCT8, CD24, CD247, CD248, CD44, CD79B, CDC25B, CDC42BPG, CDC50B, CDCA4, CDH11, CDH12, CDH15, CDH20, CDH24, CDH6, CDH7, CDH9, CDHR1, CDHR5, CDK15, CDK18, CDKN1A, CDKN3, CEACAM20, CEBPA, CEBPB, CEBPD, CELA2A, CENPN, CEP170B, CEP350, CEP41, CER1, CETN2, CFAP298, CFAP36, CFB, CFD, CFL2, CH25H, CHADL, CHCHD3, CHD5, CHD7, CHL1, CHN2, CHODL, CHPT1, CHRDL2, CHRM2, CHRNA1, CHRNA10, CHRNA3, CHRNA4, CHRNA6, CHRNB1, CHRND, CHRNG, CHST11, CHST2, CHST8, CHST9, CHSY3, CHURC1, CIBAR2, CIC, CIMIP2B, CINP, CISH, CITED1, CKB, CKM, CKMT2, CLBA1, CLCA1, CLCA2, CLCF1, CLCN4, CLCN5, CLDN10, CLDN5, CLEC11A, CLEC2L, CLEC3B, CLGN, CLIC3, CLIP4, CLMB, CLMN, CMC1, CMTM4, CMYA5, CNKSR2, CNN1, CNN3, CNR1, CNST, CNTN1, CNTN2, CNTN5, CNTNAP1, COL13A1, COL16A1, COL19A1, COL1A1, COL22A1, COL23A1, COL24A1, COL27A1, COL4A4, COL5A1, COL8A1, COL8A2, COLEC12, COLQ, COQ7, CORIN, CORO6, CORT, COX5A, COX5B, COX6A2, COX7A2, COXFA4, CPA1, CPA4, CPA6, CPE, CPEB1, CPED1, CPLANE2, CPLX2, CPNE5, CPS1, CPT1A, CPXM1, CPXM2, CRABP1, CREB3L1, CREBZF, CRELD1, CRISPLD1, CRISPLD2, CRLF1, CRNN, CROCC2, CRTAC1, CRYAB, CSDE1, CSF1R, CSMD1, CSMD3, CSNK2A2, CSNK2B, CSRNP1, CSRP2, CSRP3, CSTF3, CTIF, CTNNA3, CTXN3, CUBN, CUX1, CX3CL1, CXCR5, CYB5R1, CYCS, CYFIP2, CYP2W1, CYP4B1, CYP7A1, DACH1, DACH2, DACT2, DBI, DBX1, DCAF6, DCDC1, DCX, DDIT4L, DDN, DDX60, DEF6, DEFB115, DENND5B, DES, DGKI, DHRS7C, DHX32, DIO3, DIPK1A, DIPK1B, DIRAS2, DIRAS3, DISC1, DKK2, DKK4, DLG2, DLG4, DLGAP1, DLGAP2, DLK1, DLX1, DLX2, DLX3, DLX5, DLX6, DMC1, DMD, DMPK, DNAH11, DNAH2, DNAH3, DNAJA4, DNAJB5, DNAJC15, DNAJC7, DNASE1L2, DNASE1L3, DNER, DOC2B, DOCK11, DOK1, DOK2, DOK4, DPCD, DPP10, DPP6, DPY30, DPYSL3, DPYSL5, DRC1, DRC3, DRC8, DRP2, DSTN, DTNA, DTX4, DUSP10, DUSP15, DUSP26, DUSP29, DUSP7, DUSP8, DUSP9, DUT, DYNC1I1, DYNLL1, DYSF, E2F2, EAF2, ECE2, ECHDC1, ECI2, ECM1, EDAR, EDIL3, EDN2, EEF1A2, EEF1B2, EEIG1, EFCAB11, EFCAB7, EFNA3, EFNB3, EFS, EGFL7, EGFL8, EGLN3, EHBP1L1, EIF2S1, EIF2S2, EIF4E2, ELAVL2, ELAVL4, ELFN1, ELFN2, ELL2, ELMOD1, ELN, ELOVL3, ELOVL6, EMB, EMILIN3, EML6, EMX2, ENDOD1, ENO1, ENO3, ENOX2, ENTPD4, ENTPD8, ENTREP1, EPCIP, EPHA5, EPHA8, EPHB3, EPHB6, EPM2A, EPN3, ERBB3, ERBB4, ERCC6L, ERF, ERG, ESM1, ESPN, ESPNL, ESRRB, ESRRG, ESYT1, ETNK2, ETV4, ETV5, ETV7, EVA1B, EVX1, EXOC3L1, EXOC6, EXOSC8, EXTL1, EYA2, EYA4, FAAH, FABP2, FABP3, FABP6, FABP7, FAHD1, FAIM2, FAM110A, FAM161A, FAM162A, FAM162B, FAM163B, FAM167A, FAM180B, FAM184B, FAM186B, FAM222A, FAM53A, FAM78A, FARP2, FAT4, FBLN2, FBXL16, FBXL22, FBXO40, FBXO41, FCHSD1, FCN2, FDPS, FGD3, FGF1, FGF2, FGF4, FGF5, FGF6, FGF8, FGF9, FGFR2, FGFR3, FGFR4, FH, FHIT, FHL1, FHOD3, FIGNL2, FILIP1, FITM1, FKBP3, FLRT1, FLRT3, FLT4, FLVCR2, FLYWCH1, FMC1, FMO1, FMO2, FNDC5, FOS, FOSL2, FOXC1, FOXC2, FOXD2, FOXN1, FOXO4, FOXO6, FOXP2, FOXP4, FREM2, FRMD3, FRMPD1, FRMPD3, FRMPD4, FSCN2, FSD2, FSTL5, FUNDC2, FUT7, FXR1, FXYD3, FZD1, FZD2, FZD4, GABRA1, GABRA4, GADL1, GAL3ST1, GALNT14, GAPDH, GAREM2, GAS1, GAS6, GATA2, GATA6, GATM, GBP1, GBX2, GCA, GCH1, GCK, GDA, GDAP1L1, GDF10, GDF6, GDPD5, GFPT2, GFRA2, GGT5, GGT6, GIT2, GJA1, GJA5, GJD2, GKAP1, GLB1L2, GLI2, GLIPR2, GLIS1, GLIS2, GLIS3, GLRX3, GNAL, GNAT1, GNB3, GNG4, GNL3, GNPAT, GOLGB1, GPA33, GPAT3, GPATCH11, GPC5, GPD1, GPIHBP1, GPR156, GPR160, GPR176, GPR22, GPR34, GPR37, GPR37L1, GPR50, GPR75, GPR83, GPR88, GPRC6A, GPSM1, GRAMD1B, GRB2, GREM1, GREM2, GRIA2, GRID1, GRIFIN, GRIK1, GRIK3, GRIN3A, GRIN3B, GRIP2, GRM3, GRM4, GRM7, GRPR, GSC, GSS, GSTO1, GTF2F2, GTF2H5, GXYLT2, GYG1, GYS1, H2AC4, HABP4, HACD1, HADHA, HAND2, HAPLN3, HAS3, HAUS8, HBEGF, HBM, HBQ1, HCLS1, HDAC10, HDAC4, HDDC2, HDGFL3, HEYL, HHATL, HHLA2, HIC1, HIF1AN, HIF3A, HINT1, HIPK4, HJV, HK2, HLF, HNMT, HNRNPD, HOMER1, HOXA3, HOXA5, HOXA7, HOXC13, HOXD1, HOXD10, HOXD11, HOXD3, HOXD9, HPCA, HPRT1, HRC, HRH2, HS3ST1, HS3ST6, HS6ST2, HSCB, HSD17B1, HSD3B7, HSP90AA1, HSPA14, HSPA4, HSPA6, HSPA8, HSPB3, HSPB7, HSPB8, HSPD1, HSPE1, HTR1E, HTR2A, HTR2B, HYPK, ID4, IDI1, IER2, IER3, IER5L, IFIH1, IFIT2, IFIT3, IGDCC3, IGF2BP1, IGF2R, IGFALS, IGFBP4, IGFBPL1, IGSF1, IGSF11, IGSF8, IGSF9, IKBKE, IL10RA, IL17B, IL18, IL1RAPL1, IL2RB, ILF2, IMMP2L, IMMT, INHBB, INKA1, INKA2, INO80C, INPP4B, INPP5E, INSYN1, INSYN2B, IPO4, IPO7, IQGAP3, IRF8, IRF9, IRS2, IRS4, IRX1, IRX2, IRX3, IRX4, IRX5, IRX6, ISYNA1, ITGA11, ITGA3, ITGA7, ITGA8, ITGB1BP2, ITGB6, ITGB8, ITIH5, ITK, ITPR3, ITPRIPL2, JADE2, JAG1, JAM3, JARID2, JCAD, JDP2, JPH1, JPH4, JPT1, JRK, JSRP1, JUN, JUNB, KANK3, KBTBD12, KCNA5, KCNA6, KCNAB1, KCNC2, KCNC4, KCND1, KCND3, KCNE3, KCNE4, KCNE5, KCNH2, KCNH3, KCNH6, KCNH7, KCNIP3, KCNIP4, KCNJ11, KCNJ16, KCNK12, KCNK6, KCNMA1, KCNMB2, KCNN2, KCNN3, KCNN4, KCNQ4, KCNQ5, KCNS1, KCNS2, KCNT1, KCP, KCTD12, KCTD8, KDM1B, KIAA2012, KIF17, KIF1A, KIF1B, KIF21B, KIF24, KIF26A, KIRREL3, KLC3, KLF11, KLF2, KLF9, KLHL13, KLHL28, KLHL29, KLHL30, KLHL31, KLHL38, KLHL40, KLHL41, KLK1, KLRG2, KRABD3, KREMEN2, KY, L1CAM, LAMA5, LAMB3, LAMC3, LARGE2, LARP1B, LBX1, LDB2, LDHA, LENG9, LGALS3BP, LGI1, LGI2, LGR4, LGR5, LGR6, LHCGR, LHFPL1, LHFPL3, LHX9, LIM2, LIMA1, LIMS2, LIN7A, LINGO4, LIPE, LIPG, LLGL1, LLPH, LMO7, LMOD1, LMOD2, LMOD3, LMTK3, LMX1B, LNP1, LOXL1, LOXL3, LOXL4, LPAR3, LPAR6, LPCAT2, LRAT, LRATD1, LRATD2, LRFN1, LRFN3, LRFN4, LRFN5, LRIG2, LRIG3, LRP1B, LRRC10B, LRRC14B, LRRC3, LRRC32, LRRC39, LRRC4B, LRRC4C, LRRC55, LRRC56, LRRC70, LRRIQ3, LRRN1, LRRN2, LRRN3, LRRTM1, LRRTM3, LRRTM4, LRTM1, LRTM2, LSMEM2, LTA4H, LTBP2, LTBP4, LTV1, LUM, LVRN, LY6E, LY6G6D, LY6H, LYAR, LYL1, LYSMD3, LZTS1, MAB21L1, MAB21L2, MACROD1, MADCAM1, MAF, MAFB, MAFK, MAGI2, MAMLD1, MAMSTR, MAN1A1, MANF, MAP1LC3C, MAP2, MAP2K1, MAP3K1, MAP3K10, MAP3K12, MAP3K7CL, MAP3K8, MAP4K2, MAPK15, MAPRE1, MAPRE3, MARCHF11, MARCKS, MARVELD1, MC1R, MCF2L, MCTP1, MCU, MCUR1, MDFI, MDFIC2, MEF2B, MEF2C, MEGF10, MEGF6, MEIS1, MELK, MEST, METRNL, METTL23, METTL24, MEX3B, MEX3D, MFAP2, MFAP3L, MFAP4, MFNG, MFSD2A, MGAT3, MGAT4C, MGST2, MICALL2, MINAR1, MISP, MIX23, MLF1, MLIP, MLLT11, MLLT3, MMP11, MN1, MND1, MORN2, MOSPD1, MPC2, MPPED1, MPST, MPZL2, MRAP2, MRC2, MRGPRF, MRPL24, MRPL33, MRPL40, MRPL45, MRPL51, MRPS15, MRPS18C, MRPS23, MRPS31, MS4A10, MSC, MSMP, MSTN, MT-ATP8, MT-CYB, MT-ND3, MTARC2, MTHFD1, MTURN, MUSK, MYADML2, MYBPC1, MYBPC3, MYBPH, MYCBP, MYF5, MYF6, MYH1, MYH13, MYH15, MYH3, MYH6, MYH7, MYH7B, MYH8, MYL11, MYL12A, MYL2, MYL3, MYL4, MYL5, MYL6B, MYL9, MYLIP, MYLK2, MYLK3, MYMK, MYMX, MYO18A, MYO18B, MYO3B, MYO7A, MYOD1, MYOG, MYOM1, MYOM2, MYOM3, MYOT, MYOZ1, MYOZ2, MYOZ3, MYPN, MYPOP, MYRIP, MYZAP, N4BP3, NAA30, NACC2, NALCN, NALF1, NAP1L2, NAPB, NAPRT, NBEAL2, NBL1, NCALD, NCAM2, NCAN, NDOR1, NDST3, NDST4, NDUFA10, NDUFA5, NDUFA6, NDUFA9, NDUFAB1, NDUFB1, NDUFB4, NDUFB6, NDUFB8, NDUFB9, NDUFS4, NDUFV2, NEB, NEDD4L, NEK3, NELL2, NES, NETO1, NETO2, NEURL3, NEXN, NFAM1, NFATC4, NFE2L3, NFKBID, NFKBIZ, NFRKB, NGF, NHERF2, NHS, NHSL1, NIBAN3, NICOL1, NKAIN1, NKAIN4, NKX2-2, NLGN1, NLGN3, NLN, NLRP8, NME1, NMRK2, NOL4, NOS1, NOTCH1, NOTO, NOTUM, NOXA1, NPAS2, NPDC1, NPFFR2, NPM3, NPTX1, NPTXR, NR0B1, NR2F1, NR4A1, NR4A3, NRAP, NRARP, NRK, NRP2, NRTN, NSDHL, NT5C2, NT5E, NTF4, NTM, NTN3, NTN5, NTNG1, NTNG2, NTPCR, NTRK2, NTRK3, NUCKS1, NUCLEOLIN, NUDT2, NUDT9, NUP93, NWD1, NWD2, NXPH1, NXPH2, NXPH3, NYAP1, OAF, OBSCN, OCA2, ODAPH, OGDHL, OLA1, OLFM1, OPN4, OPRL1, OPTN, ORAI2, OSBPL6, OSBPL7, OSGIN2, OSR1, OSR2, OST4, OTC, OTOG, OTOL1, OTUD1, OXTR, P2RX5, P2RX6, PACSIN1, PADI2, PADI6, PAICS, PAK1, PAK5, PALMD, PAMR1, PANK1, PANX1, PAPLN, PAPPA2, PARM1, PAX1, PAX7, PBLD, PCBP4, PCDH10, PCDH17, PCDH8, PCOLCE2, PCSK1N, PCSK2, PCSK6, PCSK9, PCYT1B, PDCD1LG2, PDCD2L, PDCD5, PDCL3, PDE1A, PDE4A, PDE4DIP, PDE5A, PDGFRB, PDK3, PDLIM2, PDLIM5, PDLIM7, PDZD4, PDZK1, PEG10, PELI3, PFDN1, PFDN2, PFDN4, PFKFB2, PGAM2, PGBD5, PGCKA1, PGK1, PHC3, PHEX, PHF21B, PHF7, PHKG1, PHLDA1, PHLDA3, PHYHIPL, PI15, PIEZO2, PIGA, PIK3R5, PIM3, PITX1, PITX2, PITX3, PKD1, PKIA, PKIB, PKM, PKNOX2, PLA2G3, PLA2R1, PLAAT1, PLAC1, PLAG1, PLAU, PLAUR, PLCB4, PLCD4, PLCE1, PLCH1, PLCH2, PLCL2, PLCXD2, PLD4, PLEKHA3, PLEKHA6, PLEKHG5, PLEKHH3, PLGRKT, PLN, PLP1, PLPP2, PLPPR3, PLPPR4, PLS3, PLXNA2, PLXNA4, PNKD, PNMA2, PNO1, POC1B, PODNL1, POLB, POMP, POP4, POPDC1, POPDC2, POPDC3, PORCN, POU3F3, PPA1, PPEF1, PPFIA2, PPFIA4, PPID, PPIH, PPIL3, PPP1R14A, PPP1R14B, PPP1R1B, PPP1R26, PPP1R27, PPP1R36, PPP1R3A, PPP1R9A, PPP2R3B, PRDM11, PRDX6, PREPL, PRICKLE2, PRICKLE3, PRKAA2, PRKAB2, PRKACA, PRKAG3, PRKCZ, PRKG1, PRKRA, PRLR, PRMT7, PROB1, PROK2, PRR32, PRR7, PRRT4, PRRX1, PRRX2, PRSS21, PRSS56, PRX, PRXL2B, PSAPL1, PSAT1, PSCA, PSD2, PSEN2, PSMA1, PSMA2, PSMA4, PSMA5, PSMA6, PSMB1, PSMC1, PSMC2, PSMC3, PSMD1, PSMD13, PSMD14, PSME1, PSME2, PSME3IP1, PSTPIP2, PTCH2, PTGDR2, PTGER2, PTGER3, PTGER4, PTGES3L, PTGFR, PTH1R, PTPN21, PTPN7, PTPRCAP, PTPRF, PTPRN2, PTPRQ, PTPRS, PTX3, PWWP2B, PWWP3B, PYGB, PYGM, QPCTL, R3HDM2, RAB11FIP4, RAB20, RAB27A, RAB36, RAB3C, RAB9B, RAI1, RAMP1, RAN, RANBP3L, RAP1A, RAPGEF3, RAPGEFL1, RARG, RASGEF1A, RASGRP4, RASSF10, RASSF2, RASSF3, RASSF4, RASSF5, RASSF8, RBBP8NL, RBFOX1, RBFOX3, RBIS, RBM20, RBM28, RBM47, RBMX2, RCAN1, REC114, REC8, REEP1, RELB, RERG, RET, RFLNA, RFX2, RGMB, RGS14, RGS16, RGS17, RGS19, RGS2, RGS7BP, RHEBL1, RHPN1, RIC3, RIMBP2, RIMS3, RIN3, RIPOR2, RIPOR3, RIPPLY2, RMND1, RNASE1, RNASE4, RND1, RNF112, RNF17, RNF217, RNF39, RNF43, RNLS, ROM1, ROR1, ROR2, RORB, ROS1, RPL22, RPL24, RPL26, RPL35A, RPL7, RPL7L1, RPRM, RPS25, RPS27A, RRAD, RRAGD, RRM1, RS1, RSL1D1, RSPH4A, RSPO3, RSRC1, RTL1, RTL9, RTN1, RTN2, RTN4, RTN4R, RTN4RL1, RTN4RL2, RUNDC3A, RUNX1T1, RUNX2, RUNX3, RUVBL1, RXRA, RXRG, RYR1, RYR2, SACK1A, SACK1F, SACK1G, SACK1H, SAE1, SALL1, SAMD14, SAMD5, SARDH, SARNP, SASH3, SBK2, SCARF1, SCARF2, SCD, SCG5, SCN10A, SCN2B, SCN3A, SCN3B, SCN4A, SCN7A, SCRN1, SCUBE1, SCUBE3, SDK1, SEC16B, SELL, SEMA3F, SEMA3G, SEMA4B, SEMA4C, SEMA5B, SERF1A, SERHL2, SERPINB9, SERPINI1, SESN2, SETD7, SFRP2, SGCA, SGCB, SGPP2, SGTB, SH2D7, SH3BGR, SH3BGRL2, SH3BP2, SH3BP5, SH3GLB1, SH3PXD2A, SH3RF3, SH3TC1, SH3TC2, SHANK1, SHANK2, SHC1, SHC3, SHD, SHISA2, SHISA3, SHISA8, SHISAL1, SHOX2, SHROOM1, SHROOM2, SIM1, SIM2, SIX2, SIX4, SIX5, SKAP1, SKP2, SLAIN1, SLC10A4, SLC12A5, SLC15A2, SLC16A10, SLC16A14, SLC16A5, SLC16A7, SLC17A6, SLC1A1, SLC22A16, SLC24A3, SLC24A4, SLC25A13, SLC25A3, SLC25A4, SLC25A48, SLC26A7, SLC27A3, SLC2A4, SLC2A6, SLC30A1, SLC31A2, SLC35D2, SLC35F3, SLC35G1, SLC38A4, SLC43A1, SLC43A2, SLC43A3, SLC44A3, SLC45A1, SLC4A1, SLC5A10, SLC5A3, SLC5A4, SLC67A1, SLC6A13, SLC6A17, SLC6A9, SLC7A10, SLC7A11, SLC7A3, SLC8A3, SLC9A2, SLC9A5, SLC9A7, SLCO2A1, SLF1, SLF2, SLIT2, SLIT3, SLITRK1, SLITRK4, SLITRK6, SLN, SMAD6, SMARCD3, SMC6, SMIM10L1, SMIM11, SMIM18, SMIM29, SMIM3, SMIM5, SMOC1, SMOC2, SMPDL3A, SMPX, SMS, SMYD1, SNAP25, SNAP91, SNCA, SNRPD1, SNRPE, SNTG1, SNX18, SOCS1, SOCS2, SOCS3, SOHLH2, SORCS3, SOSTDC1, SOX10, SOX12, SOX17, SOX18, SOX2, SOX4, SOX5, SOX8, SP5, SP9, SPARCL1, SPART, SPATA24, SPATA2L, SPATC1L, SPATS2L, SPEF1, SPG21, SPHK1, SPI1, SPIN4, SPINK5, SPIRE2, SPMIP3, SPNS2, SPOCK1, SPON2, SPOPL, SPRN, SPRY4, SPSB1, SPSB2, SPSB4, SPTA1, SPTB, SPTLC3, SPX, SRL, SRP19, SRPX, SS18L2, SSBP1, SSH2, SSH3, SSPN, SST, SSTR1, SSTR3, SSUH2, ST13, ST6GAL2, STAC, STC2, STIM2, STIP1, STK26, STK32A, STK38L, STMN1, STMN3, STOML3, STOX1, STPG1, STRA6, STRIT1, STX11, STX8, STYXL2, SUCLG1, SUCLG2, SULT4A1, SUPT3H, SVIP, SYBU, SYN1, SYN3, SYNGAP1, SYNGR2, SYNPO2, SYNPO2L, SYNPR, SYPL2, SYT12, SYT17, SYT3, SYT5, SYTL1, SYTL2, TAC1, TAC3, TACR1, TADA3, TAF10, TAF1C, TAFA1, TAFA2, TAFA4, TAFA5, TAGLN, TAGLN3, TAL1, TAS1R1, TATDN1, TBC1D24, TBC1D2B, TBC1D8, TBCA, TBX18, TBX2, TBX4, TBX5, TC2N, TCAP, TCEA3, TCEAL7, TCF21, TCF7, TCIRG1, TCP1, TDRD1, TDRD12, TEAD4, TEC, TECRL, TECTA, TENT5C, TERT, TEX14, TF, TFAP2A, TFAP2B, TFEB, TFR2, TGFBR3, THBS1, THOC7, THRB, THSD7A, THSD7B, THUMPD2, TIE1, TIGD4, TIGD5, TIMM8B, TINCR, TLL2, TLN2, TLR5, TLR8, TM6SF1, TM7SF2, TMC8, TMEM121, TMEM126A, TMEM130, TMEM132C, TMEM132D, TMEM132E, TMEM145, TMEM151A, TMEM151B, TMEM163, TMEM170B, TMEM182, TMEM200B, TMEM204, TMEM215, TMEM225B, TMEM232, TMEM233, TMEM238, TMEM240, TMEM255A, TMEM26, TMEM266, TMEM267, TMEM38A, TMEM52, TMEM52B, TMEM71, TMEM74, TMOD1, TMPRSS15, TMTC1, TNFAIP2, TNFAIP6, TNFRSF11A, TNFRSF25, TNFRSF4, TNFSF8, TNIK, TNNC1, TNNC2, TNNI1, TNNI2, TNNI3, TNNT1, TNNT2, TNNT3, TNR, TNRC18, TNRC6C, TNS2, TNS3, TNXB, TOMM20, TOR4A, TP53INP2, TP73, TPCN2, TPD52, TPD52L1, TPI1, TPK1, TPM1, TPM2, TPPP, TPPP3, TPRKB, TRABD2B, TRAM1L1, TRAPPC3L, TRDN, TRHDE, TRIM14, TRIM3, TRIM46, TRIM47, TRIM55, TRIM63, TRIM72, TRMT10A, TRPC3, TRPM2, TRPV2, TSPAN10, TSPAN12, TSPAN33, TSPAN4, TSPAN9, TSPOAP1, TSSC4, TTC1, TTC22, TTC39B, TTC9, TTLL7, TTYH1, TUB, TUBA1A, TUBA4A, TUBA8, TUBB2B, TUBB6, TUNAR, TWIST1, TWIST2, TXLNB, TYRP1, UACA, UBE2D4, UBE2QL1, UBE3D, UCHL3, UCHL5, UCP2, UHMK1, UMODL1, UNC13C, UNC45B, UNC5A, UNC5D, UNC93B1, UNKL, UQCC2, UQCR11, UQCRB, UQCRC2, UQCRQ, USH1G, USP13, USP2, USP28, USP43, UXT, VASH2, VASN, VAT1L, VDAC1, VDAC2, VDAC3, VDR, VGLL2, VLDLR, VMO1, VPS13A, VSTM2A, VSTM2L, VSX1, VWA1, VWA3B, VWC2, VWCE, VWDE, WAS, WDR44, WDR86, WFDC1, WFIKKN1, WHRN, WIPF3, WNK3, WNK4, WNT10B, WNT11, WNT2B, WNT6, WNT7B, WSB2, WSCD2, WT1, WWC1, XIRP2, XK, XPO4, XRCC3, YBEY, YBX1, YBX3, YDJC, YIPF7, YWHAZ, ZBED6, ZBP1, ZBTB16, ZBTB18, ZBTB42, ZBTB45, ZBTB47, ZBTB6, ZBTB7B, ZC2HC1B, ZC3HAV1L, ZCCHC17, ZDHHC8, ZFAND2A, ZFP36, ZFP36L1, ZFP36L2, ZFP92, ZFPM1, ZFTA, ZIC1, ZIC2, ZIC3, ZIC4, ZIC5, ZNF106, ZNF219, ZNF26, ZNF276, ZNF331, ZNF385B, ZNF385C, ZNF404, ZNF454, ZNF467, ZNF503, ZNF521, ZNF536, ZNF579, ZNF599, ZNF618, ZNF70, ZNF71, ZNF75D, ZNF8, ZNF804A, ZNF804B, ZNF865, ZNHIT2, ZSCAN9, ZSWIM5
Column: 42003_2025_7648_MOESM3_ESM.xlsx-E41-Supplementary_Data_1_The_list_of_up-regulated_and_down-regulated_genes_in_E41_MYF5_MYOD_MYF6-null_hindlimb_compared_to_the_corresponding_E41_WT

Paper: PMC11814088
